Gene lists read by software from the paper's tables and supplementary files (Rummagene). Names were converted to human gene symbols, whatever the organism studied; row order is not kept.

Genes (1122): AAK1, AAMDC, ABAT, ABCA5, ABCA7, ABCC4, ABCD2, ABHD4, ABITRAM, ABLIM1, ACACA, ACADSB, ACADVL, ACAT2, ACSL5, ACVR1, ACYP2, ADA2, ADAM19, ADGRE2, ADGRL1, ADI1, ADSS2, AEN, AFG1L, AFG3L2, AGTPBP1, AHCYL1, AHI1, AK9, AKAP10, AKAP8, AKR1A1, ALDH16A1, ALDOC, ALOX5AP, ALYREF, AMDHD1, AMIGO2, AMOT, AMZ2, ANAPC13, ANAPC7, ANG, ANKLE1, ANKMY1, ANKMY2, ANKRD39, ANKRD6, ANKS1A, ANP32B, ANTXR2, ANXA1, ANXA2, AP3S1, AP5S1, APELA, ARFIP1, ARHGAP18, ARHGAP26, ARHGAP44, ARL6, ARL6IP5, ARMC6, ARPC1B, ARSB, ARSD, ASAH1, ASF1A, ASMTL, ASPHD2, ASPSCR1, ATF1, ATF5, ATF6, ATF7IP, ATG4A, ATG4C, ATP10D, ATP23, ATP2B1, ATP6AP2, ATP6V0D1, ATP6V1A, ATP6V1G2, ATP7A, ATP8A1, ATPAF2, ATRNL1, AVEN, B3GALT6, B3GLCT, B4GALT2, BAZ1A, BCL2L2, BCLAF1, BDH1, BEND3, BEND5, BET1, BID, BLTP3A, BLVRB, BMF, BMP2, BMP2K, BMPR2, BNIP3L, BPHL, BRPF3, BTG1, BUD13, BUD31, C11orf65, C11orf68, C12orf60, C14orf132, C14orf93, C19orf12, C1QBP, C1orf174, C22orf39, C4orf33, C6orf89, CAMSAP2, CAP1, CAPRIN2, CARD19, CARD8, CAST, CBLB, CBR4, CBX7, CCDC126, CCDC22, CCDC43, CCDC69, CCDC86, CCNA2, CCNQ, CCR10, CCR7, CCT5, CD274, CD38, CD48, CD59, CD82, CD83, CD9, CDC23, CDC25A, CDC40, CDC42EP3, CDC42SE2, CDH24, CDK12, CDK2AP1, CDK9, CDNF, CECR2, CEMIP2, CENPH, CENPM, CENPN, CEP19, CEP76, CERS2, CFAP119, CFAP97, CFL2, CHAF1B, CHCHD4, CHMP2A, CHP1, CHPT1, CHRAC1, CHRNA9, CHST10, CHST2, CLYBL, CNPY3, COA3, COG7, COIL, COMMD6, COMMD7, COPS3, CPEB4, CPM, CPNE3, CPT1A, CRACR2A, CRCP, CREB3L2, CREB3L4, CREBL2, CREG1, CRYL1, CRYZ, CRYZL1, CSE1L, CST3, CSTF2, CSTF3, CTBS, CTDSP2, CTNNA1, CTPS1, CTTNBP2NL, CWC25, CYB5D1, CYC1, CYP20A1, CYP27B1, CYP2R1, CYRIA, CYS1, CYTH1, DAB1, DACT1, DAD1, DBR1, DCAF6, DCPH1, DCPS, DCTD, DCTN5, DDIT4, DDRGK1, DDX51, DDX52, DDX56, DDX59, DENND4A, DENND6A, DEPTOR, DERL3, DGKE, DGLUCY, DHRS11, DHRSX, DHX33, DIPK1A, DIPK1B, DIS3L, DKK1, DMAC2, DNAJA1, DNAJB12, DNAJB9, DNAJC28, DNAJC7, DNASE1L1, DNLZ, DNPEP, DNPH1, DOHH, DOLK, DOLPP1, DPH2, DRC8, DSE, DSTN, DTYMK, DUS3L, DUSP10, DXO, DYNC2LI1, DZIP3, E2F5, EARS2, EBPL, ECPAS, ECSIT, EDDM13, EEF1AKMT3, EEIG2, EFNA3, EHD4, EIF4E3, EIF4G2, ELAPOR2, ELL2, ELP5, ENAH, ENDOD1, ENDOG, ENTPD4, EPAS1, EPC1, EPS15, ERMAP, ERN1, ETFRF1, ETHE1, EXOSC10, EXOSC4, EXTL2, F11R, FABP5, FAM120B, FAM149B1, FAM167A, FAM199X, FAM20B, FAM216A, FAM217B, FAM3C, FAM50A, FARSB, FBXL5, FBXO15, FBXW11, FBXW9, FEM1A, FERMT3, FGD2, FGFBP2, FHL1, FIG4, FILIP1L, FKBP7, FKRP, FMC1, FOXO3, FYN, GATD1, GBP3, GCA, GCH1, GCHFR, GCN1, GCNA, GCNT1, GCSAM, GDF11, GDPD1, GEMIN4, GINS3, GLUD2, GNAI1, GNAZ, GNE, GNG2, GNL3L, GNPTAB, GOLGA8N, GOLGB1, GOSR1, GPATCH3, GPATCH4, GPI, GPN1, GPR160, GPR65, GRAMD1C, GRK3, GSN, GSS, GSTA4, GTF2I, GTF2IRD2, GTF3C2, GTF3C6, GTPBP6, GUCY1B1, GXYLT2, H2AJ, H2BC5, H2BC9, HDDC3, HEBP1, HEBP2, HERC6, HERPUD2, HEXIM2, HGH1, HIBADH, HIBCH, HIGD2A, HIP1, HLA-B, HLA-DMA, HLA-F, HMG20B, HMGN2, HNRNPC, HPS3, HSD17B4, HSD17B8, HSDL2, HSPBP1, HTRA2, HUS1, HVCN1, HYCC1, HYI, HYLS1, IBA57, ICA1L, ICAM2, IDH3B, IFI35, IFI6, IFNAR2, IFNGR1, IFRD2, IFT43, IFT56, IFT57, IFT70A, IFT80, IFT81, IFT88, IGBP1, IGF1R, IGF2BP2, IGLL1, IL17D, IL21R, IMPDH1, ING5, INSIG2, INTS7, IPO4, IQGAP2, IRAK1, IRGM, ISOC2, ITGB1, ITGB1BP1, ITM2C, ITPA, ITPR1, ITPR2, ITPR3, JADE1, JADE2, JAK1, JAM2, JARID2, JDP2, JMJD8, JPT2, KANK2, KANSL2, KAT2A, KAT5, KAT6B, KAT7, KATNBL1, KAZALD1, KBTBD2, KBTBD4, KBTBD8, KCNMB4, KCNS3, KCTD15, KCTD18, KCTD21, KDM4C, KDM7A, KDSR, KEAP1, KIAA0513, KIDINS220, KLHDC1, KLHL42, KLHL5, KLLN, KPNB1, KPTN, KRAS, KSR1, L3MBTL2, L3MBTL3, L3MBTL4, LACTB, LAMC1, LANCL2, LARS2, LEF1, LEPROTL1, LGALS1, LGMN, LIG3, LIPA, LIPT1, LMBRD2, LOC728392, LPAR6, LRBA, LRRFIP2, LRRK1, LSR, LTA4H, LTO1, LUC7L2, LYRM4, LYST, MACO1, MACROD2, MAIP1, MAML2, MAML3, MAN1A1, MAN1C1, MAN2B2, MANEAL, MAP3K8, MAP3K9, MAPRE2, MARVELD1, MBLAC1, MCCC2, MCM9, MEAF6, MED1, MED13L, MED16, MED17, MEGF6, MEGF9, MELTF, MEPCE, METTL21A, METTL23, METTL8, MFN1, MFN2, MGAT5, MGME1, MGST3, MICALL1, MID1, MIEF1, MIF4GD, MINAR1, MIS18A, MLST8, MMAB, MMACHC, MPC2, MPDU1, MPHOSPH6, MPP7, MPZL1, MRC2, MREG, MRM3, MRPL11, MRPL15, MRPL27, MRPL46, MRPL49, MRPL54, MRPL58, MRPL9, MRPS26, MRPS35, MRPS7, MRS2, MRTO4, MSANTD3, MSRA, MTERF4, MTFP1, MTMR1, MXD1, MXI1, MXRA7, MYB, MYBBP1A, MYD88, MYNN, MYO19, MYO6, NAGPA, NAPB, NATD1, NBN, NCOA7, NDUFA13, NDUFA6, NDUFAF6, NDUFB2, NDUFS3, NDUFS6, NEK9, NELFCD, NEXN, NFIL3, NGLY1, NGRN, NIP7, NIPAL3, NIPSNAP2, NIT1, NLRX1, NME6, NME7, NMI, NMRK1, NMT2, NOB1, NOL12, NOL6, NOP14, NOTCH2, NPC1, NPC2, NPL, NPTN, NRDE2, NRL, NSUN4, NT5C, NUDT15, NUDT16L1, NUDT6, NUDT7, NUP205, NUP50, NXF1, OGFOD3, OPA3, OPTN, OSTF1, OXLD1, P3H4, PACRGL, PAG1, PAIP2, PALD1, PAM, PANK1, PANK2, PAPSS1, PAQR8, PARP10, PATZ1, PAXX, PBDC1, PBX1, PCBD2, PCCB, PCGF6, PCMT1, PCNT, PCSK5, PCTP, PDCD2L, PDE8A, PDHX, PDP1, PEAK1, PELI1, PEMT, PER2, PEX1, PGAM5, PGM1, PHACTR1, PHACTR2, PHF13, PHF2, PHKB, PHLDA3, PHLDB2, PHPT1, PICALM, PIDD1, PIERCE2, PIGA, PIGM, PIGU, PIGV, PIGW, PIH1D1, PIK3R3, PIKFYVE, PINK1, PINLYP, PJA2, PKIG, PLAAT4, PLAC8, PLAG1, PLCG2, PLCXD2, PLIN3, PLK4, PLS1, PMF1, PNMA1, PNPLA8, POLD4, POLE4, POLR2A, POLR2C, POLR2I, POMGNT1, PPA2, PPARD, PPFIBP1, PPIF, PPM1J, PPP1R14C, PPP1R16B, PPP1R21, PPP1R35, PPP1R3D, PPP3CA, PPRC1, PQBP1, PRCP, PRDM10, PRDM4, PRDX3, PRKAB1, PRKAR2B, PRKCB, PRKCQ, PRMT1, PRPF3, PRPF38A, PSAP, PSMB10, PSMB5, PSMB6, PSMD5, PSMG4, PSPH, PSTK, PTBP1, PTGS1, PTPN12, PTPN14, PTPN2, PTPN22, PTPRJ, PTRHD1, PTTG1, PXDN, PYM1, QTRT1, RAB13, RAB21, RAB27B, RAB29, RAB31, RAB37, RAB40C, RABEP2, RABEPK, RABGAP1L, RABGGTA, RABIF, RAD51B, RALGAPA2, RAP2A, RASAL1, RASGRP2, RASSF1, RASSF4, RBFA, RBM19, RBM28, RBM3, RBM8A, RBSN, RCAN3, RCBTB1, RCC1, RCC1L, RCC2, RCN1, RELL1, RFC5, RGL1, RGS19, RGS2, RGS3, RHOBTB3, RHOU, RIMKLB, RIMS3, RIOK3, RIOX1, RIPOR2, RIT1, RNASE4, RNF11, RNF13, RNF144A, RNF24, RNH1, RPP38, RPS6KA3, RPUSD4, RRAS, RRAS2, RRBP1, RRN3, RRP1, RRP12, RSL1D1, RTN2, RUFY1, RUSC1, RWDD2A, SAMD4A, SAMHD1, SAMTOR, SAP30, SARAF, SARS2, SAT1, SAT2, SBF2, SCAMP1, SCN3A, SCN9A, SCPEP1, SCRN2, SDCBP, SDHAF2, SEC14L1, SEC24D, SECISBP2L, SEL1L3, SELENOP, SEPHS1, SERPINI1, SESN3, SET, SFI1, SFMBT1, SFR1, SFXN3, SFXN4, SGK1, SGTB, SH3BGR, SH3PXD2B, SIAE, SIRT1, SIRT4, SKAP2, SKI, SLC10A3, SLC16A2, SLC18B1, SLC19A1, SLC20A1, SLC22A5, SLC23A2, SLC25A13, SLC25A19, SLC25A26, SLC25A43, SLC25A5, SLC27A1, SLC35F2, SLC38A5, SLC39A4, SLC44A1, SLC46A3, SLC5A6, SLC66A3, SLC7A11, SLC7A7, SMAD2, SMC2, SMC6, SMG5, SMG8, SMIM10L1, SMIM14, SMIM3, SMIM8, SMKR1, SMYD2, SMYD3, SMYD5, SND1, SNRNP25, SNRNP40, SNUPN, SP140L, SPA17, SPACA9, SPAG4, SPAG5, SPAG7, SPATA7, SPEF2, SPINDOC, SPINK2, SPP1, SPRY1, SPRY2, SPSB2, SRBD1, SRGN, SRM, SRPK2, SRPRB, SRRD, SRSF4, SSRP1, ST3GAL5, ST6GALNAC3, STAG1, STK17B, STK38L, STK4, STOML2, STON1, STOX1, STX10, STX16, STX7, STX8, STXBP1, SUMO3, SUPT4H1, SUPV3L1, SURF1, SURF2, SUSD1, SUSD3, SUSD6, SWAP70, SYT1, SYTL1, SZRD1, TACO1, TAF1B, TAF6L, TANGO6, TAPBPL, TARBP2, TAX1BP1, TBC1D19, TBC1D2, TBCB, TBPL1, TCEA2, TCHP, TCTN1, TDRD7, TET3, TFDP1, TFRC, THEMIS2, THOC6, TIAM2, TIMM13, TIMM44, TIMM50, TIPARP, TLCD3A, TLE2, TLE4, TLR10, TLR6, TM9SF1, TMBIM4, TMCO4, TMED1, TMED10, TMED8, TMEM100, TMEM109, TMEM11, TMEM116, TMEM117, TMEM126A, TMEM14A, TMEM169, TMEM187, TMEM223, TMEM256, TMEM273, TMEM38A, TMEM44, TMEM69, TMEM80, TMEM87A, TNFAIP3, TNFAIP8, TNFRSF11A, TOE1, TOMM22, TOR1A, TOR2A, TOR3A, TOR4A, TP53RK, TPMT, TPST2, TRA2A, TRAK2, TRDMT1, TRIM38, TRIM72, TRIP13, TRMT2B, TRMT5, TRMT6, TRMU, TRPT1, TRUB2, TSC22D1, TSC22D3, TSNAX, TSPAN13, TSPAN33, TSR1, TSTD1, TTC27, TTC33, TTC39C, TTLL12, TTLL4, TUBGCP4, TXNDC12, TXNDC15, TXNRD2, TYSND1, TYW3, U2AF2, UBA2, UBE2E2, UBE2F, UBL3, UBTF, UBXN1, UFC1, UFSP2, UGT3A1, UNK, UQCC1, UQCC3, URM1, USE1, USP13, USP16, USP30, USP46, UST, UTP20, VAT1, VAV1, VBP1, VCL, VPS16, VPS35L, VPS37C, VPS45, VPS52, VPS72, VPS8, WARS2, WASF1, WDR18, WDR26, WDR4, WDR5, WDR55, WDR59, WDR90, WIPI1, XPNPEP1, XPR1, YJU2, YPEL2, YPEL5, YRDC, ZBED3, ZBTB12, ZBTB2, ZC3HAV1L, ZC3HC1, ZCCHC24, ZDHHC9, ZFAND2A, ZFP64, ZFP69, ZFP69B, ZFTA, ZHX1-C8orf76, ZHX2, ZMYM1, ZNF114, ZNF277, ZNF319, ZNF33A, ZNF33B, ZNF362, ZNF383, ZNF423, ZNF428, ZNF511, ZNF569, ZNF583, ZNF614, ZNF664, ZNF689, ZNF70, ZNF764, ZNF784, ZNF813, ZPR1, ZRANB3, ZSCAN30, ZSWIM3, ZSWIM6, ZXDB, ZZZ3
Column: advancesADV2021006152-suppl6.xlsx-Table_S5_Overlapped_DE_genes-Table_S5_List_of_common_differentially_expressed_genes_in_SEM_REH_and_KOPN8_from_GSE78234
Caption: Click here for additional data file

Paper: PMC9043932
